Gene lists read by software from the paper's tables and supplementary files (Rummagene). Names were converted to human gene symbols, whatever the organism studied; row order is not kept.

Genes (1051): TUFM TOP2B GPR34 CPVL XBP1 SMC3 EPAS1 PLAUR EPB41L3 CPM SERPINH1 NRIP1 SLC5A3 MAPK3 RUNX1 FCGR3A IL16 GLS CLK2 LGMN SYK GSTO1 JAK1 CBX7 KIF5B SLC2A3 EIF3C PRPF8 ZFAND5 PRXL2A KAT2B PARP1 CARD11 IQGAP1 ZMIZ2 PSRC1 PYGB HNRNPUL1 DOCK8 ACLY HSPD1 USP7 KLHL24 ADAM10 ATP5F1C CTNND2 RASSF1 RAP1A CELSR2 SOST MAPK8IP3 SHANK3 FKBP15 SP1 TNFRSF14 PNPLA2 STAT5A CD86 RNF167 STK40 CDK16 ST14 TKT MTA1 SNX30 HTT AMOT FAM107A EWSR1 USF1 RHBDD2 HEXB KDM6B LDHA YY1AP1 LIPA ITGB5 GSTM3 DDX3X TAF1 ZC3H18 ATIC NXF1 TCF20 CDK18 TJP1 STAU1 DVL3 DNAJA1 AP2A2 TAP2 SAMHD1 CCT2 ATL3 DIS3L2 SART3 ADAM9 CTNNA1 GIMAP8 PTEN HNRNPM KDM1A APEX1 HSP90AA1 PPFIA1 PIN1 SART1 RUBCN HADHA KCNC3 CD99 IRS2 ITPRID2 PABPC1L ACTN4 RAB7A SF3A1 PLD2 NAA15 TPCN1 ZBTB1 XRCC5 GTPBP1 CHD3 SMAD3 RBPJ HEXIM1 KMT2A FBL TP53BP2 RGPD6 TMX1 MYO1F EPHX1 NSUN5 PHF10 STK4 SLC7A7 FIP1L1 MAFB STAT3 PRPF31 MAX PTBP1 SLC11A2 DDB1 SLC35E1 MAF FTL GTPBP4 CAMSAP2 PDIA3 TCP1 SMAD2 OAS3 SNX1 SEMA4C HDAC3 NOTCH1 BMP2K MAP7D1 UPF1 HSPA9 CNOT1 NDRG1 PRPF3 FNDC3A GYS1 MAPT NCOR2 NFX1 HECTD4 RASSF8 MFN2 KCNQ2 PIK3C3 PAK1 BCL2L1 OAS1 DNAJB1 PDCD6 PINK1 HK2 BIRC2 PDCD4 ADAR CSF2RA ARRB2 INPPL1 AGAP3 PDE4DIP SCIN CD4 PGD EPOR ACAP2 PRKACB TNFRSF1B ZNG1B SLC17A7 PADI2 PYCARD CX3CR1 NFATC2 NTRK2 MARK2 SPATS2L H3-3B EVI2B RANBP3 CASP1 APP POR IFNGR2 SPPL2A ATF4 BRD4 LPCAT1 LAIR1 NCOR1 PDE4B PFKFB3 HIPK2 FADS2 CYBB NCAM1 PLEKHM2 TSPAN3 BMI1 CTNNB1 AKT2 ZMIZ1 ATRX VSIG4 TNIP1 HMOX1 ATXN2 RELT PRKACA PGK1 SLCO2B1 GANAB TLR5 ADNP NOTCH2 PTOV1 VASP JAK3 VAV1 MYO5A ATXN2L TUBB2A THY1 CD46 ATP2A2 GLUD1 ADCYAP1R1 MKNK1 PIK3R1 HLA-DRB1 JDP2 IL13RA1 GHITM ZYX CUTA RTCB RAP2A SNURF FSCN1 STAT1 VEGFB HNRNPF MMP14 TRAP1 PTGS1 AP3D1 CHKA EIF5A SLC1A5 GAA WASHC4 CLK3 TMEM14C SLC3A2 GPBP1L1 AKAP11 PDPK1 TRIM28 MERTK LILRA4 RBMX MYH9 NAP1L4 KCNMA1 MAN1A1 GIMAP5 PDXDC1 P4HA1 ADAM17 SEPTIN9 ATF6 CCT3 KCNQ1 BTAF1 F11R PTPN2 GNAQ EZH1 MAN1B1 RASSF2 ALYREF LASP1 CHI3L1 NCSTN PLEC UBA1 RFX5 SMC1A TFEB SPIN1 RPN1 RYR1 TASOR MXRA7 CSF1R LMO2 TAB2 PNPLA6 FCGBP SNX29 BAG3 MBNL1 SNAP23 MSN BAG6 SEPTIN5 PTCD3 THEMIS2 S100A1 GIGYF1 HCK PTPN11 LTA4H USP11 MCCC1 SP110 C1QBP ITGAX LRRC59 HIF1A PSMD2 DISC1 PAK2 CLSTN1 PIM1 GAS6 NOLC1 ARHGAP24 GPRASP1 MAPK10 MRTFA CCAR2 FHOD1 USP10 GABBR1 C5AR1 TGFB1 UBTF IRF5 RBBP4 RNF38 ARHGAP35 CXCL12 NAA40 NHSL1 PPP2CA RGS1 DNMT3A C3 SF3B3 RBCK1 DOT1L NRROS PPP1CA CD300A CKAP5 PRR13 PPP1R9B ADGRE2 PTK2B GLDN RABL6 IRF2BPL FCGR2A CLU GJA1 ALOX5 KHDRBS1 HUWE1 SLC43A2 IRF3 STAT6 GBA1 SORT1 ITCH CAMK2G ZNF768 CD84 STMN3 NCF1 CTNND1 MTHFR CDKN1B BCR ATXN1 SPN P2RY12 FAM193A PTPN1 DST MIIP HNRNPH1 NLRP1 VDAC2 CDV3 CTSL MT3 TAL1 NT5C2 RBM15 CLEC5A CAND1 CSNK1E LARP4B URGCP NCF4 PICALM GMFB NEFL RHOA AP1M1 SRSF1 ATP6V1H OGT POGZ GFAP NPC1 RANGAP1 HEXA CLTC PPM1A ETV5 VHL GRK2 DCTN1 VDAC1 PILRA ZFPL1 DYNC1H1 TBXAS1 CREBBP OLFM1 PTGES3 MAD1L1 GSR U2AF2 SEC16A PTPA B4GAT1 OLR1 DDR1 AP1B1 IL17RA ABI3 MYO1E CCT7 SH3BP5L FUS SCIMP CUL4A C3AR1 SCAF4 YWHAZ RIC8A HPCAL1 MRC2 CALM3 EPRS1 HCFC1 IRF1 OGDH TNFSF13 ADAM28 CEP170 SAT2 XRCC6 GTF2I WBP2 FCGR1A RAC1 APBB1IP HEPACAM IDUA IMPDH2 APMAP CTSH ANKRD44 UBE2D3 CXCR4 AXL TGFBR2 PHF23 HERC2 CDKN1A CYLD CDC73 AKT3 ANXA5 YTHDF3 CXCL16 SEPTIN6 EIF4EBP1 GSK3A GNS STAB1 IKBKB TNK2 TARDBP LGALS9 ITGB2 SAMD4A DNM2 DIP2A IFI44L ATM NDRG2 PLXNB2 STAT2 RAF1 TTC9C SEC13 EP300 COMT PTAFR APOE NR1H2 STUB1 SUGP2 RANBP9 AFF1 XPO6 HSF1 SPART ALDH7A1 NPTN PRKCD ABAT CDC34 IPO9 STING1 GPNMB GRAMD1A CHD7 PSMD4 SOD1 API5 SPECC1L TPT1 CCNY MAVS MICAL2 DNAJC10 WDR81 NCOA4 EEF1G NAIP IL6ST IL4R ALDOA CREG1 LTBR IFI16 MLXIPL LYN HSPB8 TRRAP P2RX7 MAPKAPK2 METTL3 CD68 MAPK1 CRKL CREB1 TUBB2B TNFRSF10B WDR26 LRP1 GNAI2 PTPRJ SPECC1 TMEM119 ECPAS C1QC PLEKHO1 UBAP2L NINJ1 DPYSL2 IRAK1 PSD3 POLR2B JAK2 EIF4G1 TANGO2 SSRP1 MYOF CARD8 INPP5D ENG NFE2L2 ANKS1A TCF4 PSMD3 HSPA6 CTBP1 KIF2A PPIF CORO1B SCPEP1 MX1 PIK3CG DPYD IRF8 TOX4 LAMP1 PREPL BCKDK CSF3R KPNB1 SREBF2 FMN1 IMPDH1 ZNF106 CIITA RUNX2 RASSF4 WDFY4 TMPO TLR7 LENG8 SAFB TAP1 KIF1A KPNA6 RBM10 ADRB2 ABCA1 DNM1 SPI1 PKD1 HYOU1 ARRB1 HIPK3 PSMC5 PEA15 CEBPD EEF1A2 KDM3A CRYAB C1QB CHFR ATG7 CLPTM1L YJEFN3 PRMT1 SLC1A3 SMAP2 ROCK1 KIAA2013 RBM12 IFNAR1 MCM5 DHX30 DDX27 WASL BTK CFLAR NR3C1 MAEA USP32 IKZF1 CCT5 HDAC9 HDAC1 GUSB NCS1 ICOSLG PPP1R1B BLNK SS18 ADIPOR1 KIAA1191 PRKDC NCLN TSPAN14 SLC25A39 CCT8 YLPM1 SOAT1 RBM14 MAP1A SIGLEC9 PBXIP1 ILK IKBKE YTHDF1 PAIP2 TFE3 CBL CYBA ARL8B MED12 TYK2 PRKAR1A UCP2 CSRP1 SIGLEC1 DHX9 POLR2A MDM2 RBM19 HSPH1 CAMK2A GRB2 TIMP2 ANKRD40 SLC1A2 CLEC16A FERMT3 RTN4 MSR1 FAM168A CANX ST6GAL1 SPTBN1 GIMAP4 ARID1A ZNF451 CCT6A MAP2 CACYBP TNFRSF1A PGM1 HNRNPD SMARCA2 HNRNPLL FNDC3B RANBP2 C1QA DVL1 PDHA1 LPAR5 DKC1 POLDIP2 ZNF683 BSG DTNA TNFSF12 GLUL PHB2 CMKLR1 BAALC ITGAM IGF2R DDX6 SMARCA5 PYGL SNX17 PDIA4 SNAP25 GPRC5B HSPA8 SDHA RUBCNL ADORA3 CD58 PITPNB LAMP2 RAVER1 TLR4 WDFY3 ADGRB2 HSPA4 TRIM5 AKT1 SYNCRIP AP2A1 HTRA1 ELAVL1 PECAM1 B3GAT1 FPR1 AXIN1 EBI3 NOTCH2NLA HGS ITGAL GLB1 CTSA RTL8C SCARB1 TYMP CTTNBP2NL PIK3CD NOL4L TUBB DDX39B KMT2D KHSRP PLEKHB2 HCN2 NDRG4 CNP RUVBL2 KAT2A CTSC HOXB7 OGFR ELK4 CSK STK11 LILRB1 NUMA1 MAP7 GAB2 RXRA USP5 FLCN INO80D PLCG1 SDHB IKBKG ARF1 NCOA3 MAP4K4 NUP98 CSNK2A1 ENTPD1 CYBC1 RIPOR1 AQP4 MAP1B ZNF592 LRCH1 SERPINB9 MAN2B1 LUC7L RBM38 AOAH AP2M1 ZNF512 LRRC47 MEF2C SNRNP200 SORL1 MRFAP1L1 PREP CSNK2B TRPM2 PFKP NFE2L1 FAIM2 FAR1 BAP1 PCNX3 MYC RREB1 SCRN1 RHOT1 SNX27 DMXL2 TLR2 PPP1R15B DNAJB2 PRRC2A ACSL4 KPNA2 CCDC9 GOLPH3 MCM3AP PLEKHA1 NEK6 NBL1 ARF6 MVP CDC37 SIRPA PER1 SLC29A1 RNF187 HNRNPA1L2 SYP SGK1 ATP5F1A SEL1L GPBP1 DAZAP1 MAP1S VPS4A HSPA1A TBCK AKR1B1 SRI HAVCR2 VSNL1 NAMPT NONO PKM VIM WAS R3HDM2 PSPC1 PRNP LDLRAD4 ZBTB4 CCDC50 RAN FLII RMND5A RHOC PPP2R1A SELPLG YWHAQ PSMD1 TGFBR1 WWP2 PIEZO1 SRGN THRA HK1 BCL2L2 SPP1 PDGFB BIN1 IL10RA OLFML3 DLG4 HADHB TSPAN7 TSC2 PTPN6 PLSCR1 IPO7 XPC STMN1 CORO1C SFPQ TRAF2 ELOVL5 ALKBH5 SHFL PLCG2 TREM2 CPSF6 ZCCHC8 ARHGEF2 ATP1A1 SND1 SLC8A1 LONP1 AIP PI4KA BCAN MEPCE HECA PRPSAP1 TMSB10 DNMT1 PSMB5 CADM3 BRAF ERCC1 MAP4 P4HB NUMB PARK7 XPO1 FDFT1 MEF2A EIF4EBP2 CCR1 ILF3 TRIM27 RPA1 RB1 PDZD4 SMARCA4 DAP3 STRN4 IFNGR1 LATS1 FOLR2 ALDH2 PDGFA CDC42 DKK3 GRN TMEM109 IQSEC1 GCN1 CEBPA CD14 AAMP KLF16 CD163 HDAC6 ZEB2 GRIN1 SPARC IL6R CYP27A1 UCHL1 MAP4K2 EIF2AK2 EIF4A1 PIK3R2 SMARCC1 RELA DNAH1 PCBD1 IVNS1ABP SMURF2 UBE2I ANKHD1 PPARD PABPC4 VPS35 SEMA4D SSB STX7 ELAC2 FLOT2 EIF3A PRKCA NFAT5 DIP2B KRTCAP2 G6PD SMARCA1 ADD1 SP3 SF3B1
Column: media-5.xlsx-PlaqueTox_Assoc_MicSoma_Genes-Gene_NP_Tau_scaled_Layer_Donor

Genes (1730): PRICKLE2 TRIM23 XPO7 CCKBR IL6ST TMUB2 PTGFRN WDFY3 HPRT1 CAMKV AP2A2 SOX8 L1CAM KDM4A ZFYVE26 FOXRED1 SQLE AP1M1 FUS DNAJB12 ENPP2 OPRD1 CELSR2 FKBP11 RBMX FOXG1 BCL2L13 URGCP SLC20A2 HSPA8 HIPK2 HCN2 CDK9 STX1A SNAP25 HSPH1 CCT5 CLK4 SLC43A2 PVR DVL3 GMPS PNPLA6 PDIA3 NEFL CAND1 SATB2 RNF112 CTNNB1 HOXB7 SCRN1 EGR3 CHFR ABHD6 BAG3 LAMP1 SIRT2 GYS1 IPO11 DBN1 PPP1R15B SIRT1 ASIC1 GCN1 SYNCRIP MX1 MEPCE FAT3 DAZAP1 GRIA2 TKT FURIN WAPL OLFM1 TGFB2 RAP2A CCDC91 FOXP1 ITPKA NFAT5 TPCN1 SOD1 ANKHD1 CREG2 SYP AGO1 LRPPRC TRIM28 CREB3 NCLN TYK2 RPRM SENP6 SEMA4B HNRNPH1 DDX6 RBPJ DLG1 BRAF PURB MAP7D1 CLSTN1 AIP ZFYVE1 STMN3 STX7 EIF2AK2 YY1AP1 ATP5F1A CDH11 MYEF2 ZFYVE21 CNST DNAJA1 KCNS1 MPHOSPH9 GHITM MAX BTAF1 PAIP2 TMEM130 RMND5A ITGB8 NF2 SLITRK1 EPG5 KCNC4 TBCK KAT5 PDZD4 PRKDC PTPN2 DTNA PDHB RAN FBXW11 BCAN PRKCD BCR FOXP4 BCAS3 PRICKLE1 CCDC14 TOR1A PDGFA MAP1S DICER1 LDLRAD4 KCNB1 LASP1 TTC4 PTCH1 PRKCZ RANBP3 PRKCG GLRB MRTFB CPNE9 MLXIP ADGRB2 BECN1 RCN2 CCT3 BRD4 ZC2HC1A SORT1 MRFAP1L1 TOX4 BSG PSPC1 TRPM2 PIK3C3 RAF1 CNRIP1 BCL2L1 PLCG1 VPS4A HIVEP2 TXNRD1 SH3BP5 GABRA2 APC TECPR1 CLSTN3 TADA2A BMI1 NCSTN RGS4 GABRD PELP1 EIF4E DNM1 DAG1 TSG101 IDH2 RHOT1 SLC11A2 TACC2 SMURF1 MRPL45 COMT NEK1 GFAP MAP3K5 PWWP3A KCNH1 PTPRF NEDD4L ACTN1 AP3B2 DPF2 XPA USP32 CUTA SLITRK4 HADHB ATXN2 EPRS1 TNIP1 NETO1 TUBG1 PHB2 HSF4 YIPF5 ERCC3 CHRM3 GSR PITPNB NCS1 XPO1 LZTS1 TERF2 FDFT1 DDX55 API5 PDE4D MXRA7 TSPAN13 TSC1 FMN1 COPS5 FLNB SEMA4C RBM23 NDRG1 ZFPL1 ATP2A2 IMPDH2 PRPSAP1 PCDHB14 ATP1A1 SRF MAPK8IP3 MAP1B EGLN1 IFRD1 PRKCI KLF16 XPO6 PRRT2 STIM2 LAMP2 CNP SNRPB MTR ATF4 DMPK UPF1 TNR NONO ZNF768 GPR162 STRN3 ZMIZ1 PEF1 HIF1A SNX1 ATXN1 NAP1L4 NEK4 SIN3A GNAQ GRB2 DDX27 HSPB8 CNR1 CLPX TYRO3 JADE1 HNRNPM CYP46A1 CEP85 BMAL1 SFPQ GNS CDC123 AMFR FZD3 PCCB NQO2 ART3 NBL1 NDRG4 ELK4 ABL1 EFNB2 TBR1 ADNP SACS FADS2 ANO3 SEZ6L2 NAV2 SOST TUBA4A GABRG2 BRSK2 YJEFN3 CHI3L1 PEA15 WDR77 RPA1 CCT8 UCHL1 APOE WBP2 MAP4K2 UBR5 SHANK3 NFE2L1 GLUL JAM3 ARRB2 PINK1 NOL4L NECTIN1 APMAP FAM3A STAT2 SNX17 RNF187 TOPBP1 IRGQ PTCD3 TIMM29 THRB GANAB PNMA2 ZNF346 FECH PREPL CDC73 ATXN3 ZNF827 TAB2 ZBTB21 LIMK1 UQCC1 DDX3Y HIPK3 MEIS3 MAP1A CTNNA1 CELSR3 STAT3 NIN ACSL4 DPP8 IRF2BP1 UBE4B PPM1A RNF167 TRPM7 SUGP2 LENG8 ZNF410 NEUROD2 DNAH1 RTN1 HECTD4 ARHGEF7 PRKCE USF1 DVL2 CADM4 YTHDF1 RIMKLB ICA1 EEF1A2 PDCD4 THYN1 PCDH8 RFTN1 MTERF2 ATL2 DNAJC9 RAB11FIP5 MEST EHMT1 SLC29A1 ANKRD40 LIG3 SYVN1 KEAP1 ZNF512 SFSWAP CSE1L RC3H2 ASXL1 ZBTB40 R3HDM2 PSD ZFTRAF1 IFIT1 GTF3C1 LATS1 PRKCA ARHGEF2 KLHL26 MGMT P4HB PHF10 DNAJB4 CYFIP2 KHSRP MAPK1 EPM2AIP1 DIS3L2 STK35 COQ8A VPS50 DNMT1 SPAG5 STRIP1 MAPK12 PRPF8 ZPR1 RTL8C ABCA3 ACTN2 CTBP1 MAPK8IP1 CAMK2B RAC1 NDRG2 VGF SP1 OGFR SART3 ZEB2 FAM193A SMAD4 SLC12A2 MAVS SREBF2 CBLN2 SCG5 HEXB KDM5D INSR RHBDD2 EPHX1 CTTNBP2NL SLC24A4 GPBP1L1 SPECC1 GOLGA2 EXOSC10 MAP4K4 H3-3B TMEM106B ATL1 CTNND1 CUEDC2 ISOC2 SUMO1 KCNC3 DNMT3A SSBP3 NAP1L5 RAI2 PKM CAMK2D CD2BP2 HMGCR ROCK1 GAB1 DNAJC10 UBE3A SMARCA1 AAMP ALDH3A2 LURAP1 USP36 E4F1 IQSEC1 GSE1 HSPA1A OPRL1 MAP2K4 NBN MAP2K1 MYH10 NEFM PDZD7 VSTM2B ZMIZ2 YY1 GSK3B PSME3 PIH1D1 SHFL TMEM9B SBNO1 PSMD1 THRA BCOR PPFIA3 CLEC16A MAPK9 XPC AP2A1 PPARD KNSTRN UBR3 EHBP1 EMC1 MPP7 ADGRL1 KCTD5 CRYZL1 PTK2 EPB41L3 TOMM34 DCLK1 CACNA1D DYRK1B SRSF1 SIRPA NCEH1 GLS2 AP2M1 RUNX1T1 FXR2 KDM1A HDAC3 TFE3 DDX39B TIAM2 STMN2 FIP1L1 STIM1 RIC8A NAMPT TPPP DAB1 IPO7 PSIP1 PTGES3 CEP170 PPP2CA CTCF H2AX GPHN CREBBP AP5B1 GAS6 CACNG3 PPID ULK1 DMXL2 EIPR1 AKAP11 EIF1B EWSR1 MAGI3 RAB7A EDIL3 CC2D1A TOP1 NCOA2 DPYSL2 KCNJ9 NT5DC3 SIAE ALDH7A1 UBE2D3 CTSL NSUN2 NCOA4 SF3B1 OPTN DGAT1 VAPB ABCG1 NOMO3 RPTOR EPHA7 CENPV RBBP5 CD200 GPR83 NAV1 RTN4 RAPGEF6 NUP98 GSTM3 PHF6 ARID1A EPHA4 ADGRA2 PLEKHM2 TAFA5 GABRB3 PNPLA2 CHRM4 PDE4A MRTFA CX3CL1 SNX15 YTHDF3 HNRNPA1L2 KIF1A NT5C2 TDRD3 KCNC1 ANKRD13A SH3BP5L TSPOAP1 ANKRD17 SEZ6L ING1 MAPRE2 DRG1 GOT1 PPP2R1A SORCS1 PUM3 SLC4A1AP IGSF8 GALE STAU1 FAR1 CACYBP RBM14 GLOD4 SSRP1 SCN3A EPDR1 EEF1G MYO6 ANAPC1 TSPAN3 GBF1 WASL ATRX HMGA1 MTREX GPRASP2 RPA2 JPH1 ATP5F1C ALKBH5 BLVRA TRAF6 LRRC59 HYOU1 POLR2A MTFR1L TSHZ2 STAT6 PDE4DIP KAT2A RNF121 PTDSS1 CASP8AP2 GABBR1 SRCAP GRIN2B RIMS3 ZNG1B FERMT2 NOS1AP NRSN2 GFPT1 SRI CBX3 KCNA4 PRKAG2 METTL13 SULT1A1 SMAD2 SLC2A4RG DNAJB2 SLC5A3 CDH2 CCT2 ACAP2 HSF1 FLOT2 CCDC9 FBXO42 NREP PALLD PYGB CCDC57 IKBKB FAAH SFXN1 CRYAB PBX1 ERCC2 HCFC1 GUSB RPN1 CAMK1 NIPSNAP1 JAK1 POU2F1 LPCAT1 DNAJA3 ZDHHC22 MTPAP NR2C2 GABRA1 UNC119 KCNT1 DMD GRM2 SSTR2 MEF2A TUBB KCNA3 PTBP2 ATM GAS2L1 EFTUD2 FGFR1 SLC38A1 GIGYF1 ME1 RSBN1 PAK2 POGZ CUL4B IGF2R TRUB1 UBA1 ELAC2 TCF20 TSPAN7 RBM15 BCORL1 STYK1 TUFM RIPOR1 EPHB6 CDK17 INA PMS2 HNRNPLL TSLIG3A WDR74 TIAM1 SELENOT CDR2L UNC13A GRIK3 EIF3A TUSC2 DIS3 RBM19 BICRAL CACNA1C SDC3 ECE1 SAMD4A CACNA2D1 PDPK1 RANGAP1 TRPV1 PIK3CB EID1 AKTIP FEN1 ABL2 PPP1R1B APP BSDC1 RBBP4 TMEFF2 HSPA4 GRIA1 CDH13 EIF4ENIF1 IPO9 ZYG11B MAGI1 AKT3 TP53BP2 SLC3A2 SNRNP200 SSB TOLLIP ANKRD37 ZNF683 PLEKHA1 PRPF31 BRI3BP ATG16L1 LARP4B EZH1 IFT57 TSPAN14 LRP6 DDB1 NR3C1 DMXL1 VHL NRN1 HADHA POR P2RX7 UBAP2L BAG6 MAN1B1 ERCC1 SEMA4D CNTNAP1 GABRB2 CBARP ATP2B1 AFAP1L2 ALDH2 ODF2L SYT16 SNX30 CDC42 APEX1 TSPYL5 MAD1L1 CLU FDPS PRMT5 SMARCB1 SNURF NELL1 PSD3 NFE2L2 STK11 GSTO1 SH2D3C XRCC1 ANKZF1 BCL7B GPBP1 AKT2 HDAC10 ARHGAP35 ZNF592 CHRM1 RBCK1 TFAM FLII ZYX ALYREF NOM1 ADAM9 ULK2 CPEB2 KMT2D ASH2L HK1 GPRC5B SYNPO2 CCAR2 PRRC2A KMT2A HTT MCPH1 DIP2A SAT2 KHDRBS1 BAP1 KIF5B UBE2L3 VIPR1 GNA11 SLC7A5 SF3B3 ERCC6 SPTBN1 AKT1 PPFIA1 OLFM2 PTBP1 PFKFB3 CCDC124 RCAN2 IGBP1 CTNND2 CNNM1 CSNK1E GIPC1 CBX7 ESF1 CRY2 EFR3A UBE2I RYR1 STUB1 RANBP2 SLC25A1 SLC35E1 TJP1 MBNL1 HTR2A DDX51 PSMD4 PCBD1 PTPRG CDC37 SMAD3 CSNK2A2 KRTCAP2 SPARC BTRC RUFY2 TASOR VIM TERF1 ADCYAP1R1 UNC5A ABCA7 FAIM2 YWHAZ ACHE FBXW7 RASD1 FAM107A SLC25A39 DAXX DDR1 LDHA PGK1 PTEN BTBD9 AP1B1 MYBBP1A DHX9 GRM7 CNOT1 GRID2 ZFAND5 EPHA10 PSMB5 IGF1R MAP4K3 LUC7L GMEB2 SCN8A CREB1 PLEKHO1 CACNA1B TLK2 DLD SEC13 SPIN1 FOXO3 NKRF ZCCHC8 GBA1 RAD50 ZMYM3 CDK16 OGT C1QL3 EVI5 MEF2C EIF3C TAB1 MAP2 SESN3 TRO ABCC1 AXIN1 NR1H2 EP300 HSPA9 MPZ PIK3R2 VPS13A PRMT1 ICAM5 SGK1 FASTKD4 KDM6B TUBB2B CSNK1A1 HTR1A CDK18 GAP43 DDX1 SCAF4 PFKP TMPO SPART AKR1B1 CPSF6 HUWE1 RAVER1 SF3A1 BMPR2 HSPBP1 SIGMAR1 CHD5 ATF6 AGAP1 SEL1L NUMB WASHC2A VPS35 SURF6 MPDZ BCL11A TMEM120B PC FEZ1 GUCY1A2 CBX5 RASD2 PRKAR1A PTPA SDHA GRM1 RGPD6 SYNM PIN1 STAT1 POU3F3 RILPL1 SPOCK1 BMPER LANCL2 IMMT SLC25A4 PTOV1 SIK2 PDHA1 TOP1MT NSD2 ECSIT EIF4EBP2 DHX34 DAPK1 ORAI2 DHX30 MAP4 FAF2 LDLR TM9SF4 ABCF3 WWP2 MKNK1 MAPK8 IRS2 PREP CAMK2G GLCCI1 MAPK14 NRSN1 CA4 PELO PLEC BRD3 CUL3 ZNF687 CREG1 MT3 NRXN2 AMOT NCOA1 GJA1 PWP1 OCRL RETREG1 TNK2 OGDH RIMS4 KIAA2013 FABP3 SCAPER TARDBP HRH2 CEP112 FAM168A NHERF2 SRCIN1 IDUA SMYD3 PDE2A CLCN3 HRAS ATXN2L PTPN5 PLCB1 MTCL1 ARL8B SEC16A U2AF2 EFR3B ECPAS AGAP3 VDAC1 TMX2 NPAT DDX25 MCCC1 SEMA7A RRP12 SPATS2 MAPK3 SMC1A TOP3B ATP13A2 ZNF76 RETREG3 THY1 TTC9C CCT7 CSNK2B CAMSAP2 MCM4 STAU2 NEFH S100A1 CCK R3HDM1 HDAC9 NEK6 DHCR24 MKRN2 TRIM27 SYNGR3 ITCH AMIGO1 LGMN FTL SKP1 KDM3A ALDOA DMWD HAX1 AQP4 SPP1 DAP3 BAIAP2 BRINP1 RFC5 GAA NEBL ANKRD6 TTI1 FAM53C ETNPPL KPNA2 ABCB6 SEPTIN9 EIF5A DKK3 DTX1 TUBB3 MEIS2 SDC2 TMEM185A CFAP46 PCID2 TNFSF12 CCT6A IRF2BPL NTRK2 IMPDH1 EIF4A1 TOP2B CDK5RAP1 CDK10 SLC17A7 KCNQ2 MEGF8 ABAT CCNY RXRA CHD3 THAP11 GTPBP4 SH3GLB2 NUDT16L1 SIRT7 PPFIA4 ZCCHC2 CLPTM1L POLR2B CCNDBP1 ATAD3A CD47 ACVR2A ERCC5 ATIC DYNC1H1 SSX2IP CRHR1 RUVBL2 PLXNB2 APOL2 GLB1 GOLPH3 DOT1L ERRFI1 ATF2 PAPSS1 NCOR2 CUL4A YLPM1 FZR1 SLITRK5 ELOVL5 ADCY2 SMPD1 MFF TSC2 KPNA6 RAD54L2 IPO5 PKD1 ILDR2 TP53BP1 EIF4G1 REPS1 MAP1LC3B MSH6 CLTC TAF1 ITPRID2 GRAMD1A MAPK11 PSMA6 SASH1 FSCN1 RTCB DYRK1A XRCC5 GPRASP1 PSMC2 FH SIK3 ENO2 PDCD6 RBM10 GABRG1 RORB TELO2 TBK1 PCNA SDAD1 SND1 FHL1 GABRA3 MAEA GTPBP1 OSBP2 XPNPEP1 KIAA1191 CXADR GRIK5 SDHB BCKDK CFDP1 TUBB4A SMC3 ACYP2 YWHAQ FBL SLC25A11 SCN4B PDE4B PER1 MPPED1 PARM1 HGS C1QBP ATP6V1H ECD SAFB GSDMB SPATS2L WDR37 MFN2 NPTN EMD PTPN1 GPR137 PPP1CA MEN1 MTA1 MAP1LC3A ACACA SLC1A2 BIRC2 BCAR1 MTOR RUBCN NSUN5 PKNOX2 RGPD8 BEX2 PNMA1 CORO1C WDR12 CBX1 DCTN1 DOCK9 ZC3H18 MAN1A1 GRID1 TANGO2 RRP1B HSP90AA1 HDAC2 SNTB2 ADAM10 GLS SS18 POLR2C SEPTIN6 PDXDC1 ZER1 RASA1 RC3H1 HDAC4 MXD1 SNX27 PCDH10 PITHD1 BIN1 CCNT1 HNRNPUL1 GABRA4 HSDL1 CSMD1 SIRT3 RAB5A FYN WARS1 ZCCHC17 MED12 PIK3R1 BACE1 ECHS1 TUBB2A CLK2 SCPEP1 NTPCR TCF4 TCOF1 NCBP1 STMN1 LPIN1 RASGRP1 PICALM LANCL1 SGSH HPCA ZBTB1 NAP1L3 DVL1 RPF1 GNAI1 SATB1 PLA2G6 CCDC136 CTTN KCNV1 PSRC1 HERC2 ZBTB16 PLEKHB2 GDA HEXIM1 METTL3 KPNA1 DST RARA MYO5A BCL2L2 JDP2 SMARCA5 ACVR1B TPT1 USP7 ADGRB1 SMARCC1 SNX19 MARK2 CTNNAL1 GABBR2 SART1 TRRAP DNAJB1 XRCC6 ZNF142 G6PD CLK3 NRXN1 CUL5 POMGNT1 PAM CD83 RAD52 SMN2 NUCB2 ADD1 LSG1 ZNF451 IARS2 PPP1R7 INO80D NME1 UBTF PORCN GTF2I PPP3CA USP10 PSMD2 P4HTM PMS1 PADI2 NUDT21 HOOK3 ERC1 HYCC2 FGF13 PPP4R4 CD46 SPECC1L HDAC5 CHKA ZSCAN26 LRRC20 HPCAL1 KCNF1 PIKFYVE PPP1R37 POLR2E RAB11A INPPL1 STRN4 EHMT2 USP5 CAMK2A PARP1 ZBTB4 PAK1 INKA2 CDK5 IKBKG HEPACAM PARK7 PRXL2A GPR158 TIMP2 EBP ACTN4 GMFB NUTF2 LGALS8 NXF1 SNX10 MSH2 VSTM2L CSRP1 PLCXD3 MSH3 DNM2 NAA40 GLYR1 PRPF19 PPM1H MYH9 PSMC5 FAM117B DDI2 SRPK1 CHRNB2 CUX2 CTSA FNDC5 SLC9A1 TRAP1 TMSB10 PHF23 CCDC6 DOC2A STK39 ITPR1 TLK1 SHMT2 LTA4H CPEB1 PGD CYLD AFF3 LRP1 AP3D1 CADM3 CCND2 ELMOD1 LARP4 USP11 PTK2B NCAM1 APPBP2 RO60 ILF3 SORL1 CFLAR PI4KA SCG2 CDC34 NNAT RAP1A DDX50 CEBPD ROCK2 FLCN CPEB3 NAA15 ADIPOR1 AP3M2 ITGA3 KCNIP2 WDR26 SYTL2 MAP3K7 SMAP2 NCOR1 NEURL4 TOM1L2 RALGPS1 TRAF2 CDK14 KLHL24 GNAI2 IRS1 KPNB1 NFX1 TCERG1L EPHB2 PGM1 GLUD1 PSMD3 CNTN2 MAPK10 AFF1 ADAR BCCIP MAPK8IP2 PRMT8 NTMT1 CDKN1B KCNMA1 FIBP POLR2H FTO AKAP8 SLC23A2 SLC2A1 HRH3 IL1RAPL1 TNFRSF21 SH3BGRL2 ACLY TCP1 PTPRU GRK2 SQSTM1 MCM3AP GRM5 PSMD10 ATPAF1 GRN ELK1 CCDC7 CDV3 IGSF9B PRPF3 PPP1R9B KCNH3 PRKACB CACNA1G FASN TNPO3 ABCC8 SMARCA4 COASY ETV5 PRNP MINDY2 DDX10 ARF1 BAALC MAP2K5 DDX3X XPR1 TMEM109 LONP1 CEMIP2 B4GAT1 MICAL2 NPY1R DLG4 KIF2A PRR13 POLDIP2 HSPD1 STAT4 SNCA HEXA NUMA1 KCNK1 KIAA0408 BNIP3 HDAC6 SLMAP SNAP47 STOML1 EIF2AK4 RAPGEF5 ADAM17 PER3 PDIA4 SLC2A3 FAF1 CLCN4 DHX29 VDAC2 PID1 FLYWCH1 SP3 GRIN1 KPNA3 LRRC47 PEG10 RMP64 CDH22 PGAM5 GSK3A DRD1 CRK PCDH17 ODR4 NECAB2 MTHFD1 STK32C ZNF106 RNF38 CSNK2A1 NOLC1 ADORA1 RBBP7 RABL6 OTUB1 SLC8A1 GNAO1 SMARCAD1 ARRB1 RANBP9 WWC1 KCNK12 LRRTM1 NUP93 STK40 MAP7 CSK KNDC1 RBM38 SECISBP2L MAOA PCNX3 CARM1 FNDC3A FXYD7 PTPN11 ELAVL1 PRKCB CKAP5 VEGFB HNRNPD CALM3 B3GAT1 KLHDC2 RBM12 CDAN1 SMARCA2 STXBP5 CSNK1G1 MAPT CUL1 PPP1R16B RNF180 CANX PRKACA RHOA VSNL1 CRKL EMSY MLXIPL IFNAR1 RSRC1 NYAP1 HNRNPF MTCH2 UBE2D2 RPRML MAOB JAG1 SLC6A17 AJAP1 SEPTIN5 CSPP1 RBM27
Column: media-6.xlsx-ExSomaTau_Assoc_ExSoma_Genes-primerid; media-6.xlsx-ExSomaTau_Assoc_ExSoma_Genes-gene; media-6.xlsx-PlaqueTox_Assoc_ExSoma_Genes-primerid; media-6.xlsx-PlaqueTox_Assoc_ExSoma_Genes-gene

Paper: PMC13779340 (part 2 of 3)
